Paper: PMC8567583
Source: Rummagene, which extracts columns of genes from supplementary tables. Genes are given as human symbols even where the study used another organism, and not in the table's order.

Column: 12935_2021_2277_MOESM7_ESM.xlsx-Sheet1-Name
Caption: correlated with RHBDF2 level and marked them, respectively, in green, red and orange (Fig. **7**)  Additional file 7: Table S3. Hub genes of red, green and orange modules in WGCNA
Genes (56): ACTA1, ACTA2, ACTG2, CDC42, CDK9, CTBP1, CTNNB1, DVL1, EIF4A1, FLNA, FOS, FYN, GATA6, HDAC1, HNRNPA2B1, HTR2B, IKBKB, INSR, ITGB1, KDR, LAMA2, MAPK12, MAPK3, MYH10, MYH11, MYL9, MYOZ2, NCK2, NFASC, NOTCH1, NXF1, PDE5A, PDGFRB, PLCG1, POLE, PRKACA, PRKG1, PTK2, RAC1, RAD52, RHOA, RHOB, SMAD7, SMARCD3, SNAI1, SNRNP70, SNRPA1, SRC, SRSF4, SRSF5, SRSF6, STX4, TBP, TPM2, UBC, WNT3A
